Paper: PMC10577303
Gene lists read by software from the paper's tables and supplementary files (Rummagene). Names were converted to human gene symbols, whatever the organism studied; row order is not kept.

Column: fgene-14-1230245.nxml--Name
Caption: topological properties of the network were analyzed, and the top 30 hub node genes (**Table 2**)  Topological characteristics of the top 30 gene nodes in the crosstalk-gene PPI networkVCAM1ITGA4VIMSHC1LYNIL7RUBCTXNTNFRSF1BTUBB2ACCND1BTKAIM2PTP4A3MAPK13HCKSERPINH1VAV1GNAI1WNK1UCHL3HYOU1RPN2TXNDC5RABAC1APOEPLCG2KRT10NRIP1EAF1
Genes (30): AIM2, APOE, BTK, CCND1, EAF1, GNAI1, HCK, HYOU1, IL7R, ITGA4, KRT10, LYN, MAPK13, NRIP1, PLCG2, PTP4A3, RABAC1, RPN2, SERPINH1, SHC1, TNFRSF1B, TUBB2A, TXN, TXNDC5, UBC, UCHL3, VAV1, VCAM1, VIM, WNK1
